Source: Rummagene, which extracts columns of genes from supplementary tables. Genes are given as human symbols even where the study used another organism, and not in the table's order.

Genes (107): ABCC9, ACTC1, ACTN2, AKAP9, ANK2, ANKRD1, BAG3, BRAF, CACNA1C, CACNA2D1, CACNB2, CALM1, CALR3, CASQ2, CAV3, CBL, CRYAB, CSRP3, DES, DMD, DMPK, DSC2, DSG2, DSP, DTNA, EMD, EYA4, FHL1, FHL2, FKTN, FXN, GAA, GLA, GPD1L, HCN4, HRAS, ILK, JPH2, JUP, KCND3, KCNE1, KCNE2, KCNE3, KCNE5, KCNH2, KCNJ2, KCNJ5, KCNJ8, KCNQ1, KRAS, LAMA4, LAMP2, LDB3, LMNA, MAP2K1, MAP2K2, MRPL3, MYBPC3, MYH6, MYH7, MYL2, MYL3, MYLK2, MYOM1, MYOZ2, MYPN, NEBL, NEXN, NF1, NOS1AP, NRAS, PDLIM3, PKP2, PLN, PRKAG2, PSEN1, PSEN2, PTPN11, RAF1, RANGRF, RBM20, RYR2, SCN1B, SCN3B, SCN4B, SCN5A, SCO2, SDHA, SGCD, SHOC2, SLC25A3, SLMAP, SNTA1, SOS1, SPRED1, TCAP, TGFB3, TMEM43, TMPO, TNNC1, TNNI3, TNNT2, TPM1, TRDN, TRPM4, TTN, VCL
Column: DataSheet1.docx-1-TargetID
Caption: Click here for additional data file

Genes (171): ABCC9, ACADVL, ACTA1, ACTC1, ACTN2, ACVR2B, AGK, AKAP9, ALPK3, ANK2, ANKRD1, ANO5, BAG3, BRAF, CACNA1C, CACNA2D1, CACNB2, CALM1, CALM2, CALM3, CALR3, CASQ2, CAV3, CBL, CDH2, CMYA5, CRELD1, CRPPA, CRYAB, CSRP3, CTNNA3, DES, DMD, DMPK, DNAAF1, DNAAF3, DPP6, DSC2, DSG2, DSP, DTNA, DYSF, EMD, EYA4, FHL1, FHL2, FHOD3, FKRP, FKTN, FLNA, FLNC, FXN, GAA, GATA4, GATA5, GATA6, GATAD1, GDF1, GJA5, GLA, GPD1L, HAND1, HCN4, HFE, HRAS, ILK, JPH2, JUP, KCNA5, KCND3, KCNE1, KCNE2, KCNE3, KCNE5, KCNH2, KCNJ2, KCNJ5, KCNJ8, KCNQ1, KRAS, LAMA4, LAMP2, LDB3, LEFTY2, LMNA, LMOD3, LRRC10, LZTR1, MAP2K1, MAP2K2, MIB1, MMP21, MRAS, MYBPC3, MYBPHL, MYH6, MYH7, MYL2, MYL3, MYL4, MYLK2, MYOF, MYOM1, MYOT, MYOZ2, MYPN, NEBL, NEXN, NF1, NKX2-5, NKX2-6, NPPA, NRAS, NUP155, PDLIM3, PKD1L1, PKP2, PLEC, PLEKHM2, PLN, PPA2, PPP1CB, PRDM16, PRKAG2, PSEN1, PSEN2, PTPN11, RAF1, RANGRF, RBM20, RIT1, RRAS, RYR2, SALL4, SCN10A, SCN1B, SCN2B, SCN3B, SCN4B, SCN5A, SCNN1G, SDHA, SGCD, SHOC2, SLMAP, SNTA1, SOS1, SOS2, SPEG, SPRED1, SYNE1, SYNM, SYNPO2L, TBX20, TBX5, TCAP, TECRL, TGFB3, TMEM43, TMPO, TNNC1, TNNI3, TNNI3K, TNNT2, TPM1, TRDN, TRPM4, TTN, TTR, VCL, ZIC3
Column: DataSheet1.docx-2-TargetID
Caption: Click here for additional data file

Paper: PMC8901572
